Paper: PMC6003550
Gene lists read by software from the paper's tables and supplementary files (Rummagene). Names were converted to human gene symbols, whatever the organism studied; row order is not kept.

Column: oncotarget-09-26852.nxml--Target_gene
Caption: reagent (Invitrogen, USA) per well of a 24-well plate. Total RNA was extracted using **1**  Oligonucleotide primers used for qRT-PCRPAX GenesPAX2SMAD GenesSMAD2SMAD3Housekeeping GenesGAPDHGNB2L1HPRT1RPL32RPL13aYWHAZPPIB
Genes (9): GAPDH HPRT1 PAX2 PPIB RACK1 RPL32 SMAD2 SMAD3 YWHAZ
